Source: Rummagene, which extracts columns of genes from supplementary tables. Genes are given as human symbols even where the study used another organism, and not in the table's order.

Genes (14): NCAM1, FCGR1A, KIT, CD14, FUT4, CD19, CD33, MME, CD2, CD22, ANPEP, PTPRC, CD34, CD7
Column: 13045_2016_Article_270.nxml--Positive_antigens
Caption: Of the 135 patients analyzed in our study, 1**2**  Immunophenotype comparison between CDKN2 wild-type and deletionCD34HLA-DRCD45TdTCD117CD10CD19CD20aCD22CD13CD14CD15CD33CD2CD3CD7CD56CD64CD11bcCD79acMPO

Paper: PMC4836197
